Paper: PMC3193899
Source: Rummagene, which extracts columns of genes from supplementary tables. Genes are given as human symbols even where the study used another organism, and not in the table's order.

Column: nihms300976.nxml--Unnamed_0
Caption: 2B, Notch3 along with presenilin and HES1 presented highly significant correlations with HER2 expression (**Table 1**)  Correlation of mRNA expression of Notch pathway genes with HER2 mRNA expressionTwo clinical datasets of gene expression microarrays of breast tumors were analyzed for correlation between HER2 expression and the indicated components of the Notch pathway. Correlation coefficients (r) and p-values are indicatedNOTCH3PSEN1HES1NOTCH1NOTCH2
Genes (5): NOTCH3, HES1, NOTCH1, PSEN1, NOTCH2
